Gene lists read by software from the paper's tables and supplementary files (Rummagene). Names were converted to human gene symbols, whatever the organism studied; row order is not kept.

Genes (18): GUCY2C WNK4 CDKL2 TRPM6 KSR2 ERN2 MYO3B PNCK EPHB6 EPHB1 BRDT MYT1 NRK STK32B PAK3 CAMK2B ACVR1C SGK2
Column: crt-2020-434.nxml--LC_gene
Caption: ERBB2, FGFR4, FLT3, and LRRK2, were classified as cancer-related genes based on THPA database (**Table 1**)  Kinase gene list as sorted outlierMVAURKCBMPR1BBRDTCDK12a)CDKL2DCLK1EPHA4a)EPHB6ERBB2a)FGFR1a)FGFR4a)FLT3a)GUCY2DLRRK2a)MYO3AMYO3BMYT1NRKPAK1PNCKRPS6KB1TEX14WNK3ZAP70

Genes (18): AURKC PNCK MYO3A TEX14 BRDT MYO3B PAK1 NRK MYT1 WNK3 CDKL2 GUCY2D BMPR1B ZAP70 VCL RPS6KB1 EPHB6 DCLK1
Column: crt-2020-434.nxml--p-value_1

Paper: PMC7812009
